Paper: PMC9362873
Gene lists read by software from the paper's tables and supplementary files (Rummagene). Names were converted to human gene symbols, whatever the organism studied; row order is not kept.

Column: bls-4-49.nxml--Gene
Caption: receptors expressed among human hematopoietic cells. The LILR genes are located on human chromosome **1**  Characterizations of LILR family membersLILRA1LILRA2LILRA3LILRA4LILRA5LILRA6gp49ALILRB1LILRB2LILRB3LILRB4LILRB5PirBgp49B
Genes (11): LILRA1 LILRA2 LILRA3 LILRA4 LILRA5 LILRA6 LILRB1 LILRB2 LILRB3 LILRB4 LILRB5
